Paper: PMC5321451 (part 2 of 2)
Source: Rummagene, which extracts columns of genes from supplementary tables. Genes are given as human symbols even where the study used another organism, and not in the table's order.

Column: pone.0172498.s012.xlsx-MMN-Unnamed_2; pone.0172498.s012.xlsx-MMN-Unnamed_14
Genes (261): FAM110C, DSG3, DEFB1, COL4A6, FLG2, FERMT1, HR, FOXN1, BPIFC, CASZ1, VIPR1, SDR42E1, ENDOU, PKP3, C11orf52, TMEM125, FHIP1A, AGFG2, SCNN1B, AKT3, CD1A, C1orf116, KRT75, CES4A, ISM1, SCGB1D2, GGT6, PTGER3, DENND2C, EPB41L4B, CEP170, RAB25, SLPI, MUCL1, FGFBP1, CYP2E1, PTK6, FOXQ1, TP63, KCNK7, GLDN, GABRE, MECOM, BCL2L10, KRT10, PTPRF, BSPRY, HLF, TNS4, KDF1, TGM5, PLA2G4F, SPRR4, FCER1A, IL37, EPHB6, AKR1C3, PPP1R13L, CXCL14, SERPINB13, JUP, TRPV6, ACKR1, ST14, ALDH3A1, SERPINB5, CHP2, IFFO2, CDS1, TENM2, FCRLB, CAMSAP3, POU2F3, IRX2, FCGBP, GJA1, SLC6A14, PADI1, CDC42BPG, EFNA3, S100A14, ALOX12, C5orf46, GCC2, BBOX1, FUT2, RIMBP2, PROM2, MSMB, CAPNS2, LLGL2, KLK1, KRT5, SACK1B, IRX4, ZBTB7C, DCD, LARGE2, SLC4A11, KRT80, TMPRSS13, HLA-DQB2, SCGB2A2, TFCP2L1, TWIST2, GSTO2, KRT15, LGALS7, NMU, ESRP2, MMP28, COL17A1, EPPK1, KRT78, THRSP, NOS3, AKR1C2, RAPGEFL1, EMX2, EHF, AOPEP, EPHX3, SLC15A1, ELF5, TMEM79, SFN, WNT16, WIPF1, CDHR1, MAB21L4, CD207, SLC24A3, NECTIN4, SDR16C5, KRT14, AP1M2, SCEL, AADACL2, LY6D, AHNAK, LYPD6B, TP53AIP1, MAST4, CCL27, GIPC2, MEGF6, CYP3A5, CLDN8, GPR87, CALML3, CRYBG2, DSC3, ANXA8, FGFR3, MAOA, KLK11, FGFR2, SOX15, KRT79, OVOL2, FZD10, OVOL1, SACK1C, PKP1, SERPINB2, NEBL, PIK3C2G, PPL, KLK10, LYPD3, EPS8L1, FAT2, NIPAL4, CYP4F12, PAK6, ATP6V1C2, KRT23, RDH12, KLC3, RHOV, GRHL2, ALDH3B2, LRATD1, TACSTD2, IL20RA, GJB3, ALS2CL, KRTDAP, VSNL1, PNLIPRP3, YIF1B, RNF39, ADGRF4, AR, NECTIN1, MAL2, CWH43, SLC26A9, BNIPL, KRT77, BAG1, CST6, TMEM40, MPP7, CDC50B, ZNF750, ITGB4, IGSF9, AACS, RAB27B, DUOXA1, HDC, DGAT2, BICDL2, ANKRD35, WFDC5, UGT1A1, CLDN4, LY6G6C, GSDMC, CARD18, PDZK1IP1, PERP, SNX10, CLCA2, F2RL1, TRIB2, EVPL, SH3RF2, ARHGEF37, TRIM29, PRSS8, CERS3, ARHGEF4, KMO, KLF8, AKR1C1, SCNN1A, KRT2, TMEM154, ATG9B, PTGS1, IRF6, DAPL1, IL20RB, ELMOD1, CHMP4C, COL23A1, APCDD1, POF1B, EPS8L2, ALOXE3, LCE1B, DUOX1, CA12, SBSN, HSD11B2, S100P, EXPH5, LAD1, ELMO3

Column: pone.0172498.s012.xlsx-MMPM-Unnamed_2; pone.0172498.s012.xlsx-MMPM-Unnamed_13
Genes (139): ARG1, ALOX12B, RAB25, TNS4, DSC1, ATP6V1C2, FAM110C, AADACL2, SERPINB13, SERPINB3, SACK1B, ENDOU, GLB1L3, MPP7, EVPL, CST6, CFAP251, A2ML1, LY6D, BBOX1, KCNK1, SCEL, CLCA2, UNC93A, CKMT1A, YIF1B, MAB21L4, PKP3, KRTDAP, KRT77, EPPK1, BNC1, EPB41L4B, BNIPL, GRHL1, BPIFC, TP63, HAL, FLG, GPX2, SLC15A1, TACSTD2, DEFB1, SDR16C5, LY6G6C, PKP1, CA12, TENM2, AKR1B10, DUOX1, TTC22, S100A14, WFDC5, FGFBP1, SCNN1A, C1orf116, PERP, ANXA8, GABRE, LYPD6B, CALML3, CXCL14, EPHX3, MUCL1, DSG1, TGM5, IRX4, ASPRV1, POU2F3, FGFR3, KLK7, TMEM40, IVL, NIPAL4, GPR87, ESRP2, EHF, CERS3, SULT2B1, ABCA12, TRIM29, SACK1C, CHMP4C, CDSN, LYPD3, FLG2, PNLIPRP3, LGALS7, GRHL2, GJB3, LRATD1, POF1B, SACK1A, CARD18, GGT6, SERPINB5, SPINK5, EXPH5, NEBL, ZNF750, RDH12, OVOL1, TMEM45B, LCE1B, KLK8, MAL2, PROM2, KRT23, TP53AIP1, CD1A, GSTO2, SH3RF2, CWH43, KLK11, GJB6, FERMT1, DSC3, FGFR2, ARHGEF4, CASZ1, DSG3, KRT5, CDS1, KRT15, KLK5, SFN, KRT80, IL20RB, IL36RN, ZBTB7C, KRT1, JUP, ITGB6, IRF6, CDC50B, CAPNS2, SBSN, GDA, PPL

Column: pone.0172498.s009.xlsx-down_MM_vs_PM-Unnamed_7
Caption: **S8 Table**  Upregulated and downregulated mRNAs between metastatic and primary melanomas.(XLSX)  Click here for additional data file
Genes (247): SLC6A15, SULT2B1, GJB6, EPB41L4B, FGFR2, TYRP1, EPHX3, TGM5, PPP2R2C, TACSTD2, TMEM45B, DIO2, IGFL1, FAM110C, DUOX1, S100P, IL36G, MAL2, GLDN, AKR1B10, HLA-DQB2, GRHL1, SPRR1B, BNIPL, EPPK1, FOXQ1, FLG, CFAP251, C19orf33, ACP3, CD207, CST6, KRT6A, UNC93A, EHF, TFCP2L1, LY6K, HR, SERPINB7, SFN, WFDC5, SYBU, RDH12, CD24, SCEL, CDH3, ITGB6, CALML5, ACKR1, MAB21L4, KCNK1, NIPAL4, TPSB2, RNF128, EREG, SACK1C, TNS4, LRRC8E, CD1A, PON3, SPRR1A, REEP6, LYPD3, KLK10, GPR15LG, COBL, VSNL1, CALML3, RAB25, BBOX1, ARG1, HDC, ELOVL7, ADTRP, PROM2, TP63, KRT75, KRT5, PERP, KRT23, C5orf46, SERPINB3, CKMT1A, C1orf116, DEFB1, SERTAD4, CPA3, YIF1B, TMEM40, SPINK5, SLPI, BEAN1, MT1M, CDC50B, SBSN, S100A14, ABCA12, SACK1A, TRIM29, AHNAK, LY6D, SLC15A1, ZNF750, APCDD1, KLF5, KRT6B, CDS1, TTC22, CASZ1, EPS8L2, IRX4, CSTA, BNC1, TPSAB1, MUCL1, KRT80, FERMT1, IVL, CARD18, CDSN, PI3, GPX2, S100A7, DSG3, KRT77, OCA2, WNT16, DSC3, AADACL2, ZBTB7C, FCER1A, SPRR2B, CHMP4C, SH3RF2, DSP, LAMC2, HAL, GLB1L3, PCP4L1, TENM2, DSC2, SLC24A3, PNLIPRP3, OVOL1, GABRE, CLCA2, FGFBP1, LCE1B, KRT15, A2ML1, SERPINB13, GPR87, TWIST2, ATP6V1C2, EXPH5, LYPD6B, CRABP2, NEBL, POF1B, LRRC15, KRT2, LY6G6C, KRT79, SDR16C5, CNFN, CWH43, ARHGEF4, VEPH1, PTK6, SLC4A11, ENDOU, IRX2, DSC1, PAK6, FGFR3, S100A2, SFRP2, FLG2, CERS3, SERPINB5, KRTDAP, POU2F3, KLK7, LRATD1, LCE3D, KLK11, ARHGAP8, CXADR, RAB27B, LGALS7, PLPPR4, CA12, ASPRV1, MMP1, PRSS3, ALDH3B2, SCNN1A, PPL, PKP3, DAPL1, GGT6, TP53AIP1, LAMA3, CXCL14, MPP7, ROBO2, PKP1, SACK1B, GSTO2, ALOX12B, KRT1, SOX15, BPIFC, KLK5, KLK8, GRHL2, ZNF365, CAPNS2, SELE, S100A8, SAMD12, KRT14, IL36RN, DEFB4A, AHNAK2, PDZK1IP1, GJB3, IL20RB, SPRR3, JUP, DSG1, GDA, S100A7A, ESRP2, SERPINB2, SPRR2G, KRT16, S100A9, CRCT1, PCSK2, EVPL, SLC6A14, IRF6, FHOD3, ADCY2, DNER, DMKN

Column: pone.0172498.s009.xlsx-up_MM_vs_PM-Unnamed_7
Caption: **S8 Table**  Upregulated and downregulated mRNAs between metastatic and primary melanomas.(XLSX)  Click here for additional data file
Genes (34): RBBP6, HSP90AB1, KCNJ10, ALDH1A1, CHD9, AKAP6, TOP2A, SOX8, PPIG, ATRX, OLIG1, SPP1, DLK1, EYA1, BOD1L1, LUC7L3, CCDC88A, ZNF12, ZNF334, MYH10, OLIG2, SLC5A3, ANKRD20A1, SMC3, C7, CFI, SMARCA1, EYA4, CD200, IGFBP3, RBM25, TTC3, PRRC2C, TPR

Column: pone.0172498.s008.xlsx-down_MM_vs_N-Unnamed_7
Caption: **S7 Table**  Upregulated and downregulated mRNAs between metastatic melanomas and normal skin samples.(XLSX)  Click here for additional data file
Genes (1187): KRT79, OSR1, PKP2, GRAMD1C, PRRG3, DHCR7, PLEKHA7, NLRP1, PGM5, EPS8L2, GIPC2, ADRA2A, CST6, H2AC4, KRTAP2-3, KLC3, AQP3, CES4A, HR, CLEC5A, A2ML1, CDKN2B, MPP7, UBE2QL1, AJUBA, MYH11, IL36RN, FGF18, CFTR, RBM47, AKR1C2, TAL1, TMC4, PAK6, LRIG1, CRABP2, IFFO2, EFNB2, SLURP1, CAPN8, LDHD, ABCC3, DSP, KRT71, KRT25, IL1RN, XG, IGSF9, C5orf46, BCL11A, ADH1B, VSNL1, FOXH1, NPNT, SLPI, KLK5, KRT75, MFAP5, RPRML, OLFML1, ABCA4, DKK3, PON3, MAST4, KDF1, TMEM63C, KRTAP4-4, FETUB, DUOX2, SLC46A3, FOLR1, SCGB2A2, FLRT3, TRIM7, TGM3, PDZD2, KRT7, NMNAT2, MYH14, KRTAP9-4, FAR2, CPA4, CALML3, HYAL4, IL37, MST1R, RSPO1, GLYATL2, LIPG, NOS3, ABHD5, IRX4, PAWR, CXADR, NR3C2, COL6A6, PNLIPRP3, QSOX1, KRTCAP3, REEP6, PLIN5, KRTAP3-3, PDZK1, IVL, PTGER3, SLC25A35, SNCAIP, KLK1, SPRR3, SELP, HAS3, RORA, HIF3A, KRT33A, FA2H, NTF4, EML6, CDO1, SCGB1D2, PBX1, SYTL1, SDC1, PPP1R13L, KRT10, VDR, CDC42BPG, CDCP1, ACSL1, GALNT16, MPZL2, SLC14A1, KRT6A, SLIT3, EFNA5, FOXI1, VIT, ZNF385A, LRRC8E, KRTAP19-3, NTRK2, COBLL1, STRC, SERTAD4, EREG, IL20RA, ANGPTL1, TPSAB1, CAPN6, DEFB4A, LGR6, PLAAT1, TJP2, CD1B, JAG2, ZG16B, TMPRSS11E, CFAP251, SHANK2, EPPK1, HEPH, SOX7, KRT5, SCNN1B, MFAP4, SLC52A1, TSPAN8, EMILIN3, RERG, CAPNS2, PCDH8, SH3RF2, ZC3H12A, MRAP, KRT85, CEACAM5, YIF1B, UNC93A, PLEKHA6, ACSBG1, ELF5, POF1B, ACADL, RIMBP2, SERPINB2, PATJ, PAPPA, PLAC9, IL20RB, OVOL1, SLC27A2, PRIMA1, SFN, FRZB, PHYHD1, DSC1, ALS2CL, GPLD1, SH3BGRL2, CRISP2, GPR39, UPB1, ZNF750, FGFBP1, NDNF, KRTAP4-2, KRTAP4-11, RDH12, TMEM91, GRB14, RASAL1, ECRG4, RAPGEFL1, WFDC12, MUC7, KRT23, ERBB4, SCN7A, PLEK2, PIP, MSMB, NOS1, PECR, PERP, KRTAP4-12, AKR1C3, CYP2E1, C11orf52, LVRN, PARM1, PKP3, AADACL2, PRSS16, GRHL2, AGR2, WNT3, SSTR1, RGS22, PIGR, OBSCN, MAL2, DHRS9, KRT73, CYP4F22, ENDOU, NMU, SEMA3G, ALOXE3, EPN3, GPR15LG, GPR87, ACTC1, TLCD4, CARD18, ELOVL4, SDR42E1, ARK2C, ARHGEF28, TENM1, S100A8, SMOC2, YBX2, S100A7, FERMT1, PPDPFL, PKLR, CCL27, PNPLA1, ANK3, GPT2, OLAH, PTPN20, SERPINB7, TFAP2B, CDSN, ARHGEF4, P2RY14, CDC50B, CHI3L2, NOD2, SACK1B, ARSF, CIDEA, RBM24, SULT1E1, FGF9, CLXN, RERGL, AWAT1, LAMB4, BEAN1, FASN, TMEM45B, AKR1B10, HCAR3, ALKAL2, CCBE1, CD1C, DHCR24, GPRIN2, ZNF91, KRTAP1-3, SGCG, PI3, AHNAK2, KRTDAP, RHOD, FHIP1A, SDR16C5, KCNK7, SCARA5, LRATD1, TGM1, KITLG, EMP2, PTPRD, TG, UBIAD1, SLC28A3, DSG3, MYO5B, CYP4F3, EPHA4, SERPINB3, ITGA8, KRTAP3-1, SLITRK4, ADGRF4, NECTIN1, MYBPC1, CRISP3, SMIM5, PAQR5, UGT1A1, ATP12A, TPD52L1, ABLIM2, HOPX, ASAP3, HSD17B2, HES2, SLC47A1, NLRP2, ACOX2, KRT14, DAPL1, LGALS7, CERS3, CRYBG2, DIRAS3, PKIA, SACK1F, RNASE7, AGPAT3, CFAP107, CEBPA, B4GALNT3, CAMK1D, SP6, EVPL, TWIST2, ZNF662, NMNAT3, CKMT1A, FBXL16, ATP6V1C2, CLDN1, KRT4, TJP3, KRTAP4-3, KRTAP9-9, SYPL2, ZBTB16, COL23A1, PCSK2, SFRP2, MMP7, RHOV, KLK10, SCEL, SERPINA12, BMP7, FAM153A, TENM2, NOVA1, SCN3B, PNLDC1, ACP3, HAL, LRRC15, C6orf141, STOX2, PPL, CALB2, EDN1, CRIP1, STARD5, NEXMIF, PTPRF, APCDD1, GK5, HOMER2, KRT35, TMEM40, HBG1, OSBPL6, SLN, KRTAP7-1, PDPN, WWC1, RHEX, PKIB, KCNK5, PTGS1, MUC15, ALOX12, AKR1C1, SLC19A3, HAO2, KCNJ15, FBP1, BEX5, LRRN1, ANO9, KRT2, BNC1, MEGF6, SAMD12, AGFG2, CES1, CYP2B6, RNF217, DCN, MPZL3, CAPZA3, ADRB2, BICDL1, CSTA, COL4A6, CCDC85A, CDHR1, PID1, BTC, MAP6, LPAR3, TFCP2L1, SPRR1B, MAGI1, ERBB2, ASS1, STON2, LDOC1, KRT1, LY6K, EFNA3, CRCT1, OLFM2, ADTRP, PRR15L, DEGS2, EPHA7, ABTB3, COL17A1, STAP2, CA3, GRHL3, LCE2B, TMPRSS13, ELF3, RPH3AL, ROBO2, PSAPL1, LY6G6D, FADS2, KRTAP1-1, LAMB3, XDH, PCSK5, SFTPD, LPAR1, MAB21L4, TCHH, SLC1A6, SLC26A9, PNPLA3, HMGCS1, FUT2, GLDC, RASSF10, SLITRK6, NEBL, SORD, TGFA, ARHGAP8, KRT80, CYP3A4, SACK1C, SPTLC3, THRB, HBB, GSDMC, USP43, IRAG1, ADCYAP1R1, S100A3, ZDHHC2, TSHZ2, TSTD1, AZGP1, MARVELD2, MUCL1, DCD, TSPAN2, TACC2, FZD10, CLDN8, OLFM4, CUX2, GLB1L3, KY, SLC25A34, SPINT2, WFDC2, OSR2, CHP2, IMPA2, ESYT3, FHL1, TENT5B, CA12, FOXN1, GSTO2, PIRT, FGF11, CASQ2, PRSS12, DLG2, GJB6, SH2D3A, DNER, CYP3A5, VSIG10L, TMEM154, KRTAP9-8, SLCO2A1, ADGRL3, ELOVL5, TMEM61, AACS, ENTPD3, ELOVL7, DSG2, IGFL2, GHR, PDE6A, FAT2, LMOD1, SPINK5, SLC44A5, VGLL3, DAPK2, ACAT2, SYNE4, SLC30A10, HEATR4, DSG1, SUSD2, KLF8, SOX15, KRT31, MAP3K9, MT1M, PLEKHG6, FABP7, FAM167A, SKIDA1, TMEM254, PLLP, ITGB4, CLDN4, TC2N, GPX3, FBLN2, ESRP2, CD24, CDA, SCN4B, MGST1, VWA5A, SLC60A1, ASCL2, CYP2C18, FCER1A, TIMP4, KRTAP4-1, SCN3A, SLC4A11, GNA15, TPPP, TRIM29, CA6, FLG, OPRPN, FAAH2, CBLN2, SLC35F3, SUSD4, GRP, C19orf33, SLC6A4, MACC1, ZP1, EPHA1, S100A14, SGPP2, FGFR3, SPATA6L, COL7A1, KLK7, ECHDC2, PHYHIP, ALOX15B, SERPINB5, ABI3BP, DACH1, EPHX3, KCNK6, EPS8L1, CLDN10, BPY2, MMP28, COBL, F11R, TMEM132C, KRT78, TM7SF2, CHI3L1, SPINK7, DSC2, DYNLRB2, CMYA5, GLYATL1, CNKSR1, GSTA3, GREM2, LYLDT1, PPP1R14C, ATP2C2, CLIC6, WNK2, TLCD1, NTRK3, CRACDL, CDH3, LAD1, PPP1R1B, ELAVL2, GDPD2, S100P, KRABD1, ALDH1L1, ITGB6, CMA1, TUBA4A, TNMD, COX7A1, CD300LG, SLC22A3, SLC47A2, LYPD3, ZBTB7C, TGM5, PADI3, TTC22, TP63, LY6G6C, CADM2, TNN, ADCY2, BTBD16, DUOX1, NEURL1B, BCL11B, SLC5A1, CKMT2, CLCA2, TCEA3, GCOM1, KRTAP9-2, EVA1C, FOXE1, TMEM139, ESPN, SLC7A2, DDAH1, SHB, HGD, MAOA, TACSTD2, OTUB2, PALMD, MB, CCDC3, PKP1, ELOVL3, COL21A1, EPB41L4B, STAC2, SYN2, SPTBN5, MECOM, DKK2, EMX2, SLC2A1, NTN1, BTNL9, CASZ1, KRT74, CGN, MASP1, KRT77, SLC16A7, SAA1, BMP2, COCH, MOGAT1, EDAR, NSUN7, LY75, WFDC5, FIBIN, KRTAP8-1, TP53AIP1, PLEKHG5, ID1, RIMS3, RAI2, BOK, S100A2, CEACAM19, INAVA, ADCY4, BSPRY, TRPV6, IGSF9B, BICDL2, CYP4F12, SLC6A2, CYB5R2, PAIP2B, FAM110C, ESRP1, NIPAL4, KRTAP2-1, LTF, ALDH2, DEFB1, S1PR5, GPC1, ITIH5, KLB, TUFT1, BTG3, CD1E, GRAMD2A, CLIC3, MFSD2A, FCHSD2, CD9, ATP6V0A4, THRSP, TACR1, LRRC10B, KLRG2, GLDN, ANKRD22, DLL1, AGTR1, AXDND1, PPARG, DQX1, CCL19, ZNF682, PREPL, SEC14L4, HDC, CTSG, EN1, SCGB2A1, SEZ6L, DST, C1orf210, AP1M2, PCP4, ATG9B, BRI3BP, GPD1, CHRM3, HS3ST6, PLIN1, CPA3, SOX9, TESMIN, ADIRF, TMEM45A, MALL, ABCA12, AREG, ABHD12B, PTPN3, TMEM79, KRTAP1-5, PXMP4, PRR9, SERPINB13, KCND3, GJB2, PCP4L1, AR, EFEMP1, TNS4, GCC2, GPR157, EFS, PRDX2, ME1, DIO2, SLC6A14, BAIAP2L1, MYOF, FLG2, EHF, RPS6KA6, TSKU, GJB5, BNIPL, SLCO4C1, AHNAK, WDR72, KRTAP17-1, EPCAM, ADAMTS8, GABRA4, COMP, CNTN1, DGAT2, CNFN, KPLCE, ANKRD29, PLA2R1, ELMO3, SOSTDC1, SPATA18, PTK6, KRTAP3-2, LTB4R, ZNF711, WIF1, IRX2, GLB1L2, KRT86, NAP1L2, CEACAM6, KRTAP9-3, HLA-DQB2, FABP4, DPP6, SLC27A6, MOGAT2, RAB25, SAMD5, TTC39B, DUOXA1, CRAT, PTGDS, POU2F3, LRG1, PADI1, INSIG1, CD36, NIT1, PAMR1, ANKRD35, CTNND2, ZC2HC1B, SLC39A2, SCGB2B2, LCN2, TNNT2, THSD4, GRHL1, DSC3, F2RL1, TRIM10, CXCL14, OMD, ARG1, ECM2, LYNX1, NPY1R, CYP4Z1, LARGE2, CD207, CCL14, PPARGC1A, MUC1, DNAH8, PSORS1C2, KLK8, CCDC178, FAM107A, LHX2, RHCG, RHBG, HSD11B1, TSPAN11, CTNNBIP1, CFAP70, AQP5, CLEC3B, CPEB3, MAP7D2, IL36G, CYP4F2, LLGL2, WNT4, ALDH3A2, ADIPOQ, LAMC2, ZNF273, IRX3, BCL2L10, ZNF117, ACSM3, DMKN, ASPRV1, COL28A1, EPB41L5, PINLYP, KRTAP11-1, KLF5, KRT19, PROM2, DENND2C, FCGBP, C9orf152, HYAL1, MUC20, CRACR2B, FADS1, CTSV, MMP27, DPT, KRT15, NECTIN4, NPR3, COL6A5, TPPP3, GLS2, WFDC3, STMN2, CEACAM7, CDS1, GAL, ELMOD1, PRSS8, TMPRSS2, C1orf116, ANXA9, LIPH, FLRT2, CGNL1, CCL22, HLF, MAPK13, CLMP, PPP2R2C, SULT2B1, CNN1, SACK1A, KLF4, SGK2, SYBU, CYSRT1, MYO5C, SNTG2, IL22RA1, MYCL, C1QTNF7, HSD11B2, BCAM, AXIN2, CLSTN2, HBA1, KLK11, CYB5A, COL4A5, CILP, SCNN1A, KRT16, TMCC3, TPSB2, EXPH5, LYPD6B, CCN6, SACK1G, ELN, HMGCS2, RNF128, LCE1B, SBSN, CALML5, EGFR, KRT27, GJB3, PDZK1IP1, GABRE, ALOX12B, FST, SLC23A1, NHSL3, CHDH, OVOL2, MEOX2, RNF39, SLC24A3, RYR3, NFIX, ZNF385D, NGEF, KRT9, CA13, KRTAP4-9, CWH43, JAM2, PPP1R1A, KIFC2, TMEM125, IRF6, ELAPOR1, ADAM33, PITPNM3, CORO2A, RUNX1T1, GFRA1, PIK3C2G, ST14, PRODH, RBP4, ACER1, FANK1, VIPR1, DLX3, ARHGEF37, ADGRG2, WNT16, ANXA3, KLK6, IL18, PGLYRP4, SLC25A18, ACTG2, EPHB6, VAV3, SCNN1G, XKRX, SLC26A3, JUP, SPRR2B, ROS1, PPM1L, FGFR2, KRT33B, ITGBL1, TYRP1, GJA1, PLAGL1, ISM1, REEP1, KCNK1, AOPEP, PADI2, RORC, SLC46A2, TRIM55, KRT82, ANXA8, CD1A, ATP1A2, ALDH3A1, ABLIM1, BBOX1, DSG4, STEAP4, AOX1, GABRP, KRT32, ATP13A4, MMP14, ST6GAL2, CKB, PRSS2, MUSTN1, KBTBD12, CAPN13, ANKRD18A, GRIN2A, JMJD7, CYP21A2, CYP4F8, GSTM5, PM20D1, SLC18A2, DNASE1L3, SLC15A1, CYP4X1, SPRR1A, LCE3D, MYEOV, LAMA3, CLCA4, VTCN1, CAMSAP3, HOOK1, NUAK1, ADAMTS15, SRD5A1, KRT6B, LGR5, FUT1, CDKL2, FOXQ1, EGLN3, PCDH20, KRTAP4-5, FOXC1, STX19, GRTP1, IGSF10, MYOCD, PLA2G3, GGT6, BAG1, CYP4B1, C6orf132, HSD3B1, C3orf52, RAB27B, ACKR1, TCEAL2, TMPRSS4, OGN, CHMP4C, ATP8B1, PEG3, GPRC5D, BPIFC, SYNPO2, SPRR2G, PLIN4, GATA3, SYNE1, TENM4, SLC16A14, TMEM213, ESRRG, KRT81, SPRR4, SLC5A9, LY6D, PRDM16, RUNDC3B, KRT34, SMPD3, CFD, PON1, PLA2G4F, ALDH3B2, CBLC, RASSF6, ZNF185, CORIN, CHRDL1, GDA, KRTAP4-7, IL1R2, SV2B, SMAGP

Column: pone.0172498.s008.xlsx-up_MM_vs_N-Unnamed_7
Caption: **S7 Table**  Upregulated and downregulated mRNAs between metastatic melanomas and normal skin samples.(XLSX)  Click here for additional data file
Genes (475): PSPH, SLC2A3, EDEM3, LSAMP, MYO10, PLP1, ST6GALNAC3, TUBB4A, ZIC1, LZTS1, ETV4, FAM167B, DMXL2, SLC45A2, ARPC1B, SLC43A3, SNCA, RDH8, BTN2A2, ALDH1A3, GTF2H2, UBFD1, LEF1, GPR19, LRMDA, MKI67, GLMP, POU3F2, BCAT1, ASB4, PBX2, KLRC4-KLRK1, FNDC3B, IGSF11, ETV5, GYG2, FKBP7, BLOC1S6, IL13RA2, ALX1, C4A, SEMA3A, C1QB, GPX8, COLGALT2, SLAMF7, CXCR4, FRMD5, COL11A2, SPRED1, MTPN, AGPS, ARHGAP5, FKBP10, STK32A, MS4A7, C12orf76, PRAME, TMEM230, SHC4, CXCL11, ANKRD28, RGS4, NPAS3, IFNAR2, KDELR3, CEP41, GNG4, MATR3, NRIP3, PLAUR, ZNF334, GYPC, CBX3, GABBR1, SLC2A13, E2F7, MYEF2, AKAP6, PREX1, FAXC, SGCD, FMN1, EYA1, CTNNA2, CTCFL, METTL21A, KIAA1549L, CDK6, SGO2, GNG2, MAGEC2, CNST, C1QA, SERPINE2, SPRY4, LPGAT1, WWTR1, ANLN, ST3GAL6, ENTHD1, EYA4, TFPI2, GPR180, ETV1, CNIH3, PLOD2, INPP5F, MMP16, VLDLR, SYT11, PRKAR1A, CCDC88A, KIF18A, IFNG, NES, IRF4, ZNF280B, CTSS, ZC3H7A, DLGAP1, PNMA8A, PCDHA1, DENND5B, MAP9, TP53TG3, USP51, TNFRSF21, CRACD, LTAP1, HMCN1, MSANTD3-TMEFF1, EN2, TRIB2, TGM2, BBX, PHTF1, TPR, HMGA2, BTN3A2, TOP2A, PRRC2C, CRTAP, NLGN1, CCL5, PAX3, MSH6, KLHL6, FLOT1, MITF, ADAM10, ORAI2, IGK, DTL, BEST1, PAQR8, KCNQ5, PDP1, CTSZ, RAB29, TRAK2, SDAD1, DPY19L1, CXCL13, SKAP2, ITGB3, SHISA2, BST2, PTP4A1, DCBLD2, MIA, SMARCA1, ZNF146, HACD3, FMNL2, S100B, GZMB, GPR85, OLIG2, SCG2, DDR2, CSAG2, LOC389831, TBX2, TBC1D7, DCT, MMP14, SPP1, EOMES, SOX6, PLA1A, POPDC3, LRRTM4, AP1S2, CIP2A, CXCL9, SH2D1A, KCNJ10, WIPF1, POLR2F, LRGUK, CXCL10, SORCS1, HOXA11, SLC16A1, MS4A4A, LRP2, ZNF12, HIVEP3, GFI1, ASAH1, SLC26A4, IDO1, GAS7, ZNF880, KIF3C, TIGD4, SULT1C2, HEY1, GLUD2, ZNF281, FYN, STEAP1B, GPM6B, DLX1, GBP1, ITGA4, STAT1, AIM2, NUF2, MMP8, GAPDHS, BBS12, SRGAP1, QPRT, SNX10, RAB7A, ANP32E, PCDH9, SOX5, EPSTI1, HSPA4, ARSL, HSPH1, SOX8, MINAR1, ICAM1, EXO1, ERC1, CITED1, PCDHB6, ANP32A, STRIP2, MS4A1, OLIG1, PLEKHB1, APOC2, AP2B1, TRIM51, GJB1, MAGEA6, PNMA2, CFI, M6PR, KIF23, CFAP20DC, NRP2, BAMBI, HSP90AB1, VMP1, RDX, HSPD1, MAGEA1, PHACTR1, PEG10, HOXB7, GPR39, S100A1, SLC4A4, SRGN, PIP5KL1, GPR158, PSRC1, MAGEA2, NHLRC3, ST7, STAG2, PTPRG, CLIC4, RRM2, BICD1, ARNT2, RANBP17, DENND4B, IL6ST, TPX2, C10orf90, CALU, MND1, BCL2A1, RNF144A, IGHMBP2, SLC5A3, COTL1, MYH10, BFAR, PLEKHO2, CYBB, HOXB8, PLEKHA2, KMO, CDC42BPA, FCRLA, CENPF, CPN1, ZBTB10, RNF157, CD163, CD8A, SPC25, ARMC9, PLAT, GREB1, FDCSP, CCR1, LGALS3BP, PLOD3, C5orf22, PTPRJ, SLC13A3, SOX10, SEZ6L2, MBP, CCL3, LYPD8, CDC5L, GAGE1, CEP170, ZNF697, ANKRD20A1, HOXD13, MAGEC1, SULF1, MAGEA3, CD300LF, C1QC, TLNRD1, GDF15, CETP, BOD1L1, MSI2, BLM, CPAP, PCSK1, WARS1, NKAIN4, DNAJC13, PLA2G2D, VXN, CCL4, UBE2T, GDF11, MPDZ, METRN, ARHGAP15, RHOBTB3, FKBP14, PLXNC1, LYPD1, TMPO, LOXL4, RGS20, RLBP1, SALL1, CDH19, NID1, CMTM5, TAF1A, DUSP6, FUT8, HELZ, CHM, POSTN, COL22A1, CD38, LOC100533997, CENPL, TNFSF13B, HRK, GAGE12B, ELOVL2, ANKRD44, TUBB2B, DCSTAMP, ABCB5, ESM1, CPA2, TIMP2, PHLDA1, SLC16A4, GAGE12F, SLC35B4, ZNF595, AKAP12, SAMD9L, RSF1, PRTG, TFEC, BATF2, EDNRB, ASB9, HAUS6, KIF14, CHL1, ZNF280A, FCGR1A, AKT3, BIRC7, GAS2L3, FAM78B, ITM2C, DLC1, UGGT2, ABL2, TNFSF4, FCGR3A, PRSS33, CLCN5, NOX4, CDK2, DLL3, ATP8A2, LOXL3, KIF20A, CEP350, C2, IFI16, BUB1, BACE2, MPPED2, KHDRBS3, ZNF106, DISC1, TYR, FSTL5, MEGF10, ZNF322, NR4A2, OTUD7B, FCGR2A, ARHGAP30, ANKRD10, CHST6, GJC1, NOL4L, DNAH14, TNFRSF17, B4GALT6, FCRLB, SRGAP2, FOXD3, DGKI, RGS1, IGF2BP3, FCRL3, SLC25A13, CHD9, SP100, TRIM9, VCAN, LDHB, CHST11, RBMS3, PDE3B, CA14
